Paper: PMC7484370
Gene lists read by software from the paper's tables and supplementary files (Rummagene). Names were converted to human gene symbols, whatever the organism studied; row order is not kept.

Column: nihms-1618511.nxml--Gene; NIHMS1618511-supplement-Supplementary_Tables_S1-S12.xlsx-S7_Correlated_genes-Gene
Caption: Oncology online. The five most significant genes were TAP1, ZFHX4, CXCL9, FBN1 and PTGER3 (**Table 1**)  Hazard ratios and 95% CIs for top five prognostic genes in covariate-adjusted single-gene analysesPSMB9LOC100192378CXCR6SPARCbCOL8A1
Genes (5): TAP1, PTGER3, FBN1, ZFHX4, CXCL9

Column: NIHMS1618511-supplement-Supplementary_Tables_S1-S12.xlsx-S3_Meta-Analysis_Genes-symbol; NIHMS1618511-supplement-Supplementary_Tables_S1-S12.xlsx-S5_OS_Meta_All_Tissues-Symbol; NIHMS1618511-supplement-Supplementary_Tables_S1-S12.xlsx-S8_OS_Meta_Ovary_Only-Symbol
Caption: Twenty studies provided pretreatment FFPE tumour samples from 4071 women diagnosed with HGSOC (**supplementary Table S1**)
Genes (194): KLHL7, SLC25A19, MBNL2, DUSP1, GMNN, SORBS3, RBMS3, KIF24, MAP3K11, RB1, PIGH, POLA2, ASB7, ZNF668, STK16, UTP14C, E2F1, APPL2, RASA1, TRIL, SORT1, CDK6, LRCH1, RPL23, FEN1, SLC25A30, MAD1L1, CASP8, MCM3, CPNE1, TBC1D8B, RNF114, MAP2K4, HGF, POLR2H, CAMK1, TRIM27, BCAP31, HMGB3, IFT88, DAB2, FNDC3A, WASHC4, NPEPL1, KRT13, ITM2B, SIRT5, MANBAL, GFRA1, GFPT2, LGALS14, VSIG4, RPS23, COA4, PAX2, MRPL45, H2BC5, APC, PSRC1, ZNF830, PI3, SVIL, SLC39A10, ERGIC3, OASL, HINT2, QPRT, TAP1, INTS15, SNRPA1, BCHE, FOXRED2, MAP4K3, OLFML3, FANCG, BIRC5, LRFN4, STAT5B, CD27, SLC37A4, RNASE2, IL22, IGFBP4, ZNF12, GALNT6, CXCL9, TESK1, DHRS1, VANGL1, IGFBP2, SPTLC2, ABCC5, PSME2, GET1, PARP4, FAS, ALG8, RICTOR, SAC3D1, NTRK2, PCK2, GNG4, GK5, CD38, NBEA, RAC1, CX3CR1, ATP5PD, UQCC1, PEX3, SPMIP5, PGGT1B, MAB21L1, TRIT1, ZSCAN16, KLF10, GSTP1, AKT1S1, CTNNBL1, SLC9D1, PJA2, STATH, KIFC1, MAK, EPB41L3, CD302, SRI, PLK2, AADAC, COL4A6, PLA2R1, IFI44, ENOX1, GJB1, GNA12, H2BC9, POLR1D, KCNMB3, AXL, GMPR, KPNA2, ESD, H2AC17, ZNF165, ITPKC, APBB2, PDS5B, ZNHIT2, XRN2, PHKG2, BYSL, PDE6D, MSH4, ATP8B4, CYB561, DHRS7, SACS, RALA, SUPT6H, WWP1, LPAR3, TPT1, RARRES1, CDC7, DIS3, ZFHX4, RPL21, KCNE3, NUP85, RNASEL, CDK8, ADH1B, ANXA4, UCP2, CCNQ, KIF4A, WDR91, SEMA4D, CSNK1G3, MRPS27, RALB, MINPP1, TDRD3, MEOX2, TBX2, TFPI2, ZC3H13, AP3S1, USP8, STX17, CTSD, RCBTB1, PTGER3, SMARCB1

Column: NIHMS1618511-supplement-Supplementary_Tables_S1-S12.xlsx-S4_Candidate_genes-Symbol; NIHMS1618511-supplement-Supplementary_Tables_S1-S12.xlsx-S6_OS_Other_Genes_All_Tissues-Symbol; NIHMS1618511-supplement-Supplementary_Tables_S1-S12.xlsx-S9_OS_Other_Genes_Ovary_Only-Symbol
Caption: Twenty studies provided pretreatment FFPE tumour samples from 4071 women diagnosed with HGSOC (**supplementary Table S1**)
Genes (306): EZR, CXCL9, PRTFDC1, TCF7L1, NOTCH1, BAALC, SHARPIN, SLC2A3, SCGB1D2, ESR2, ABCE1, CYP2C18, NUAK2, NF1, TSNAXIP1, CAV1, MPZL2, CCDC171, FGFR3, CLUH, GCNT3, BCL2, LIN28B, TIGAR, KIT, ANKRA2, ERBB2, CAT, COL1A2, NF2, RAD50, CD47, SHPRH, TP53, NRAS, TFPI, S100A6, BAP1, ADIRF, SPARC, TIPARP, CXCL17, TFF1, NUAK1, CDC42, SENP8, HHAT, FGFR1, SERPINE1, COL5A1, MROH5, DCN, HNF1A, PTGS2, KLK7, HNF1B, PDGFRA, EPAS1, IL6, NOTCH3, OR52E4, LRRC15, DUSP4, CCL5, OR52N4, CEACAM5, CDH1, CRISPLD2, SLC40A1, RSPO1, THBS2, BRCA1, DNAI1, TGFBR2, SCGB2A1, BRCA2, B4GALT5, ALG10B, HPRT1, CTNNB1, PTH2R, HIF1A, PAX8, MYOD1, DHX35, FCER1G, DNAJC9, MTOR, OPA1, SALL2, INHBA, PTGS1, OR51V1, ARHGEF11, C19orf12, YWHAB, MUC5B, TBP, GSTP1, CPNE8, MDM4, BABAM1, MAP1LC3A, ENTPD1, TMEM45A, ATM, DKK4, E2F6, NTRK1, FMN2, MDM2, BNIP3L, CDK12, CYTIP, MEST, MVB12A, MS4A3, SMARCA4, TSC1, AKT1, HSP90AA1, EPCAM, RSPH1, FABP4, ADGRG2, SLAMF8, TPX2, APC, TSPAN8, HOXD9, ABCC4, CYP4B1, CDKN3, CXCL10, TLR4, PBX1, ABCC2, COL5A2, AURKB, MTA1, RAD51B, HRAS, SEMA6A, MET, ATP5MC3, LOX, SLC12A3, ABCC3, PIK3CA, MITF, SOX17, SQSTM1, SOX10, HYOU1, CDK8, FOLR1, CTHRC1, SLAMF7, FLT1, NUCB2, IGFBP1, ABCA1, MYC, DPAGT1, IGF1R, BMS1, AFP, ADCYAP1R1, GTF2H5, KIF1A, ESR1, PTPN11, FOXC2, CD68, KIF3B, PTEN, PSIP1, SLC16A1, RB1, BRAF, HMGA2, NBN, LGR6, LDHB, ABCB1, UCHL1, RALA, CD55, NTN3, KDM5D, RAD51C, HOXA9, SLC37A4, EGFR, ATG16L1, ERICH3, GAPDH, GAD1, MRE11, CD2, ANKRD1, HBB, MYCL, CTSK, CCNE1, JCHAIN, FOXP3, PDZK1IP1, COL11A1, ZNF423, ARID1B, SERPINA5, GUSB, APC2, TIMP3, POSTN, CCND1, ISG15, TAGLN, SLC16A4, SMO, RHOBTB3, OR1G1, STC1, PDGFRB, CDKN2A, RALGAPB, CAPN2, PCDH9, ERBB3, ATP5F1A, KRT72, ARID5B, SLC2A1, IGF2, CD8A, HYCC2, FOXJ1, ZBED1, TOMM20, JAG2, TFF3, TSC2, BNIP3, MYCN, TSHR, PKM, CDK4, CD3D, AR, BOP1, BAX, TUBB6, FGF1, ADAM12, GLI2, GTPBP3, TOP1, COL3A1, AURKA, IGF1, CD74, ADAMDEC1, ERBB4, HSF1, WT1, KRAS, LUM, PTPRT, DNAAF1, CDCA8, ENPP1, FN1, FBN1, SLC3A1, EGFL6, CDK9, JAK2, CTLA4, IDO1, AOX1, PTCH1, RPL41, COBL, PHF20, PPL, PTPA, ASRGL1, AKT2, FGFR4, FHIT, KDR, CXCL11, FAP, SORL1, CSF1R, VCAN, FLT4, NRIP1, FUT3, PRDX1, CRABP2, MAL, LGALS4, LBP, CXCL14

Column: NIHMS1618511-supplement-Supplementary_Tables_S1-S12.xlsx-S10_GeneSignatureCoefficients-Symbol
Caption: Twenty studies provided pretreatment FFPE tumour samples from 4071 women diagnosed with HGSOC (**supplementary Table S1**)
Genes (98): PARP4, CCNE1, ESD, HIF1A, TBX2, SPTLC2, E2F6, HBB, RARRES1, ESR2, B4GALT5, MAP2K4, OR1G1, C19orf12, TESK1, WWP1, MAK, PCDH9, MDM2, MINPP1, PTPA, APPL2, FOXJ1, SHPRH, BRCA2, KDM5D, ZNHIT2, SRI, CPNE1, NUAK2, SERPINE1, WDR91, GJB1, VCAN, NUCB2, SMO, MYC, DNAJC9, VSIG4, ANXA4, EZR, GUSB, PTH2R, FGF1, BNIP3L, SOX17, RB1, MAL, HSP90AA1, STK16, CDH1, ASRGL1, AADAC, CEACAM5, PCK2, MRPS27, GFRA1, NTRK2, FOXP3, RNASEL, CX3CR1, GMPR, SMARCA4, GMNN, MITF, IL22, TAP1, USP8, CDKN3, CCNQ, GTF2H5, TSHR, MYOD1, DUSP4, KRT72, CDK6, IGF2, MEST, CXCL10, LPAR3, CTLA4, ADH1B, CRABP2, CXCL9, OPA1, ATP5F1A, ZFHX4, KLHL7, NF2, NF1, MRE11, AKT1S1, FOXRED2, FGFR1, OASL, BAALC, PAX2, TCF7L1
